Paper: PMC3505738
Source: Rummagene, which extracts columns of genes from supplementary tables. Genes are given as human symbols even where the study used another organism, and not in the table's order.

Column: 1758-2946-4-27-S1.xlsx-EF_1_0-Target; 1758-2946-4-27-S1.xlsx-EF_0_5-Target; 1758-2946-4-27-S1.xlsx-EF_0_25-Target; 1758-2946-4-27-S1.xlsx-Impact_of_probe_radius-Target
Caption: that includes diverse targets such as GPCRs and ion channels, was used. DUD-E contains **1**  Additional file 1Comparison of enrichment factors for USR and USRCAT across all targets  Click here for file
Genes (57): ABCD2, ABL1, ACE, ADA, ADRB1, ADRB2, AHCY, AKT1, AKT2, BACE1, BRAF, CASP3, CDK2, COMT, CSF1R, CXCR4, DHFR, DPP4, DRD3, EGFR, ESR1, ESR2, FABP4, FDPS, FGFR1, FNTA, GRIA2, GRIK1, HDAC2, HDAC8, IGF1R, INHA, JAK2, KIF11, KIT, LCK, MAPK1, MET, MMP13, NOS1, NR3C1, NR3C2, PARP1, PDE5A, PLK1, PPARA, PPARD, PPARG, PTK2, PYGM, ROCK1, RXRA, SRC, THRB, UTP25, WEE1, XIAP

Column: 1758-2946-4-27.nxml--Target
Caption: not be returned by using topological (fingerprint) similarity. The retrieved active hits (at the 0.**2**)  A summary of the number of hits that were retrieved by USRCAT but not by using topological similarity as the criterionFAK1FGFR1FKB1AFNTAFPPSGCRGLCMGRIA2GRIK1HDAC2HDAC8HIVINTHIVPRHIVRTHMDHHS90AHXK4IGF1RINHAITALJAK2KIF11KITKITHKPCBLCKLKHA4MAPK2MCRMETMK01MK10MK14MMP13
Genes (23): ABCD2, ABL1, ACE, ADA, ADRB1, ADRB2, AKT1, AKT2, BACE1, BRAF, CASP3, CDK2, COMT, CSF1R, CXCR4, DHFR, DPP4, DRD3, EGFR, ESR1, ESR2, FABP4, UTP25

Column: 1758-2946-4-27.nxml--Target_1
Genes (19): FDPS, FGFR1, FNTA, GRIA2, GRIK1, HDAC2, HDAC8, IGF1R, INHA, JAK2, KIF11, KIT, LCK, MAPK1, MET, MMP13, NR3C1, NR3C2, PTK2
